Paper: PMC11995682
Source: Rummagene, which extracts columns of genes from supplementary tables. Genes are given as human symbols even where the study used another organism, and not in the table's order.

Column: FEB2-599-1055-s001.pdf-0-Unnamed_2
Genes (147): LYZ, TMBIM1, GLUD2, FGL2, H4C1, SLK, SLC17A3, KIFAP3, RAB29, KIF3B, SDCBP, ARHGAP18, SLC4A4, APOD, GPRC5B, AKR7A3, PFKL, IQGAP2, TXNL1, SCARB2, SPTBN1, TUBA1C, UGT2B7, HSP90B1, GLB1, CD14, MTHFD1, LAMTOR2, TALDO1, ASAH1, MSN, A2ML1, CLTC, ENPP6, NAT8, ASS1, FN1, TM7SF3, ALDH4A1, AGRN, CALR, PACSIN3, CD9, PDIA3, MYO1D, COL15A1, ACTN4, FOLH1, PCYOX1, LGALS3, WDR1, TMEM176B, SERPINA5, SYPL1, APOA4, SLC26A4, KIF3A, STOM, AKR1A1, HPN, TRIM47, ETFA, EEF2, RHCG, BKGD, P4HB, VPS25, PHGDH, ATP6V1A, EFNB1, ACP2, HSPD1, UMOD, APOE, VDAC3, TTYH3, TOGARAM1, CDHR2, ABAT, VTN, KNG1, NAGLU, RBP4, PLS3, PTPN23, ACSM2A, PTPRO, JUP, LAMP1, PCK2, FTL, THY1, ACO2, VDAC1, CR1, TKT, APOA1, GPI, VIL1, GATM, CUBN, HSPG2, PKD2, HSPA5, ARL8B, MVP, NCSTN, FTCD, PKHD1, TUBB4B, FLOT1, UGT1A9, GDPD3, SPTAN1, NIBAN2, PIP, HSP90AA1, HBB, RETN, CTSZ, ATP5F1A, PKP1, SLC7A8, TMPRSS11D, TMEM192, ATP6V0A1, SLC13A2, GSTM1, CRYZ, ENPEP, NAPSA, CTSA, ALDH2, VDAC2, SDC4, NHERF1, FLOT2, SAMM50, PDIA6, ACAT1, FMO1, ARSF, GDA, ALDH6A1, PLS1, VPS4A, ECHS1
